Paper: PMC9526148 (part 1 of 4)
Source: Rummagene, which extracts columns of genes from supplementary tables. Genes are given as human symbols even where the study used another organism, and not in the table's order.

Column: mmc4.xlsx-alpha_cell_gene_sets-Unnamed_1
Caption: Supplementary_Table_4Human α- and β-cell gene sets
Genes (7): BAG6, C6orf47, CLIC1, GPANK1, MSH5, PPT2, PRB3

Column: mmc5.xlsx-mature-Unnamed_1
Caption: Supplementary_Table_5Differential velocity genes with high expression in human mature and immature β-cell states
Genes (135): ABCC8, ABLIM1, ACTG1, ADGRB3, ADGRG1, AGPAT2, ALDOA, ANGPTL2, ARF4, ARL8B, ASAP1, ATP2A3, BBLN, BMP5, C1orf56, CACNA1A, CALD1, CAPN13, CD82, CDC34, CDH6, CHST9, CIRBP, CLINT1, DDIT3, DGKB, DHRS3, DLG1, DLK1, DNAJC22, DPP6, DPYSL3, DYNLL1, EFNA5, ELMO1, ENPP2, EPCAM, ERO1B, FBXW7, FSTL4, GAD2, GALNT14, GCK, GORASP2, GRAMD1A, GREM2, GRN, H2AJ, HECTD1, HNF4A, HSPA8, IMMP2L, INPP5D, INSIG1, ITM2B, KCNK16, KCNK17, KCNK3, KLHDC8A, KTN1, LARGE2, LINGO2, LLGL2, LMNA, LRP10, LRRTM3, LRRTM4, MDFIC, MED10, MEIS2, MGST2, MLEC, MSI2, MT1F, MX1, NRXN1, NSG1, NTNG1, OLFM2, PCDH7, PCSK1, PDE4B, PHIP, PIN1, PJA2, PLEKHM2, PLK2, POLR2L, PPP1R1A, PRUNE2, RAE1, RCN1, RFX6, RHOBTB3, RIN2, RNF139, RNF168, RPL30, RPS20, RPS23, RPS3A, RPS4X, SEC24D, SELENOS, SELENOW, SEMA4B, SETBP1, SIAH2, SLC29A4, SLC30A8, SLC43A2, SLC67A2, SMAD9, SNX9, SORBS2, ST6GALNAC5, STUB1, STX1A, SYNE2, SYT4, TCEA1, TENM3, TESC, TKT, TMEM108, TMEM41B, TNS1, TRIM27, TSC22D1, TTC39A, UFM1, USH1C, ZC3H15, ZNF165, ZNF385D

Column: mmc5.xlsx-immature-Unnamed_1
Caption: Supplementary_Table_5Differential velocity genes with high expression in human mature and immature β-cell states
Genes (80): ACTN1, ADGRG1, AIRIM, AKR1C1, ANXA11, ARID3B, ASXL1, ATP2A3, BACH2, BBLN, BMP5, CAMK2B, CD82, CDH6, CELF4, CEMIP2, CXXC5, DEGS1, DNAJC22, DOCK10, DTNA, DZIP3, EDARADD, EFNA5, ELMO1, EPAS1, ETV1, EXPH5, FLRT3, G6PC2, GPX2, H2AC6, HNF4A, IGF1R, INHBA, KCNJ6, KLHDC8A, LARGE2, LIMCH1, LMO1, LPP, LSAMP, MAFF, MID1, MLPH, MX1, NCOR2, OLFM2, PAK3, PAPSS2, PAX6, PLEKHM2, RAB15, RAB3B, RASGRP3, RBP1, RNF217, SAMD11, SCD, SEMA4B, SETBP1, SLC29A4, SLC30A8, SLC43A2, SLC7A11, SNRNP48, SORBS2, SPC25, STX1A, SYNE2, TCERG1L, TCP11L2, TESC, TNS1, TSC22D1, TSHZ2, TTC39A, WNT4, ZBTB43, ZFHX3

Column: mmc3.xlsx-alpha_human_marker_conservation-Supplementary_Table_2A_Conservation_of_human_enriched_marker_genes_in_alpha_cells
Caption: Supplementary_Table_3Enriched marker genes of endocrine cell types and their conservation
Genes (1263): A1CF, ABCB1, ABCB10, ABCC4, ABCD3, ABCE1, ABCF1, ABHD15, ABHD5, ABLIM1, ABTB3, ACAD9, ACHE, ACOT9, ACP2, ACSL4, ACTB, ACTG1, ACTN1, ACTR1A, ACTR3, ACVR1, ADAM10, ADAM9, ADAMTS18, ADCY6, ADPRH, AGFG1, AGPAT3, AGRN, AHNAK, AIFM2, AIMP2, ALDH1A1, ALDH1B1, ALG3, AMBP, AMN, AMOT, ANG, ANK2, ANKRD29, ANO10, ANP32A, ANXA10, ANXA2, ANXA4, AOX1, AP1S1, AP1S2, AP2A2, AP3S1, AP5Z1, APBA3, APH1B, APIP, APRT, ARFGEF3, ARHGAP29, ARHGDIA, ARHGDIB, ARHGEF12, ARHGEF28, ARID5A, ARL4C, ARL6IP6, ARMC6, ARMH4, ARPC1B, ARPC2, ARPC3, ARPC4, ARPC5, ARRB1, ARRDC4, ASGR1, ASPH, ASPHD1, ASS1, ATP2B1, ATP2B4, ATP5MF, ATP6V0D1, ATP8B2, B2M, B3GALT2, B4GALT5, BACC1, BACE2, BACH2, BAIAP2L2, BAMBI, BATF2, BAX, BAZ1A, BCAM, BCAP29, BCAP31, BCAR3, BCCIP, BCL3, BCL6, BID, BIRC3, BLVRA, BLVRB, BMAL2, BMERB1, BMP2, BNIP1, BNIP3, BOC, BOK, BTG2, BYSL, BZW1, C19orf81, C1GALT1, C1orf21, C2CD4B, C3orf52, C5orf15, CA10, CA5B, CACNB2, CADM4, CALM2, CALM3, CAMK1, CAMK2G, CAMSAP3, CAP1, CAPG, CAPN1, CAPNS1, CAPZA1, CAPZB, CARD6, CASK, CASP3, CASP7, CBX6, CCDC124, CCDC137, CCDC150, CCDC184, CCDC198, CCDC50, CCDC86, CCDC9, CCDC92, CCM2, CCT2, CCT3, CCT5, CD109, CD151, CD164, CD274, CD2AP, CD36, CD40, CD47, CD59, CD63, CD68, CD74, CD82, CD99L2, CDC42, CDC42EP2, CDC42SE1, CDH1, CDK4, CDK5RAP1, CDK6, CDO1, CDS1, CEACAM1, CENPV, CEP126, CEP85L, CFAP300, CFDP1, CFL1, CHCHD3, CHD5, CHGA, CHID1, CHKA, CHML, CHMP1A, CIAO2B, CIB1, CILK1, CIMAP1B, CITED2, CLCN5, CLDN4, CLDN7, CLEC11A, CLIC1, CLIC4, CLIP2, CLMN, CLPTM1, CLPX, CLU, CMTM3, CNDP2, CNN3, CNNM1, CNPPD1, COA4, COL27A1, COL9A2, COMMD1, COMMD7, COMT, COPZ1, CORO1B, CORO7, COTL1, COX10, COX19, CPEB2, CPLX1, CPM, CPNE1, CPNE3, CPNE8, CPPED1, CPT1A, CREB5, CRIP1, CRIP2, CRTAC1, CRY1, CRYBA2, CRYZ, CSRP1, CTNNA1, CTPS1, CTPS2, CTSS, CTSZ, CTTNBP2, CTTNBP2NL, CYB5B, CYBA, CYBC1, CYC1, CYP3A5, CYSTM1, DAPK1, DAPK2, DAPK3, DBNDD1, DBNL, DCBLD2, DCTPP1, DDX20, DDX27, DDX39A, DDX56, DDX60, DEGS2, DENND6A, DESI1, DHODH, DHX37, DIAPH2, DLK2, DMD, DMKN, DNAJC17, DNMT1, DOCK1, DOCK7, DOK4, DOP1B, DPF1, DPM2, DPP3, DPP4, DRAP1, DRC10, DSC2, DSG2, DST, DTD1, DTX3L, DTYMK, DUSP23, DUSP4, DUSP6, DYNLT1, DYNLT2B, ECE2, ECT2, EDIL3, EEFSEC, EEIG2, EFHD2, EFNA1, EFTUD2, EGFL7, EHD1, EHD4, EHF, EIF1AX, EIF2S1, EIF3I, EIF4A1, EIF4A3, EIF4EBP1, EIF5A, EIF6, ELAPOR2, ELF1, ELF3, ELL, ELL2, ELOVL1, ELOVL5, ELOVL6, EMC1, EMC10, EMC7, ENC1, ENKUR, ENPP1, ENPP2, ENTPD2, ENTPD6, ENTR1, EPG5, EPHB2, EPSTI1, ERAP1, ERBB3, ERBIN, ESRRG, ETFB, ETV6, EVA1A, EXOSC8, EXT2, EZR, F10, F2RL1, FAAP100, FABP5, FADD, FAH, FAM107B, FAM110C, FAM131C, FAM135A, FAM241A, FAM3B, FAM50A, FAM89A, FAP, FARSB, FBLIM1, FBLL1, FBXO36, FBXO6, FBXW9, FCGRT, FEZ1, FFAR2, FGF12, FGL1, FIBP, FKBP1B, FKBP3, FLNA, FLNB, FLOT2, FLRT3, FLT3LG, FOSL1, FOSL2, FOXA3, FPGS, FRMD4B, FRRS1L, FSD1L, FTSJ3, FUCA2, FUOM, FXYD3, FXYD5, FXYD6, FYB2, G6PC3, GABPB1, GADD45G, GAL3ST1, GALNS, GALNT13, GAPDH, GATA6, GATM, GBP2, GC, GCA, GCG, GCLM, GCNT1, GCNT2, GDE1, GET3, GFOD1, GFOD2, GIPC1, GK, GLB1, GLIPR2, GLRX, GLRX2, GLS, GLT1D1, GLTP, GLUD1, GMFB, GNAI1, GNAI3, GNB1L, GNB2, GNG4, GNG5, GNL3L, GOLM1, GPAA1, GPC6, GPER1, GPR137B, GPX3, GRAMD4, GRIA3, GRIK5, GRN, GRWD1, GSDMD, GSPT1, GSR, GSS, GTF3C6, GTPBP4, GUCD1, GULP1, GUSB, H1-0, H1-10, H2AJ, HABP2, HACD1, HACD2, HADHB, HAUS2, HAUS7, HEATR1, HECW2, HES1, HIF1A, HIGD1A, HMGB3, HMGCL, HNRNPA3, HNRNPF, HNRNPU, HOXB2, HPS1, HS2ST1, HSBP1, HSD17B10, HSPB1, HSPBP1, HTATSF1, IAH1, ICAM1, ID4, IDH2, IFIH1, IFIT3, IFITM2, IFRD2, IFT56, IGFBP2, IGFBP7, IGFBPL1, IL15RA, IL18BP, IL1R1, IL1R2, IL6R, IL7, IMP4, IMPA1, IMPA2, INHBA, INKA2, INSR, IPMK, IQSEC3, IRF1, IRF6, IRX2, ISCA2, ISG15, ISG20, ITGA1, ITGA2, ITGB1, ITGB1BP1, ITGB5, ITGB8, ITPA, ITPK1, ITPR1, IVNS1ABP, JAKMIP2, JAZF1, JOSD2, JPT1, KANK1, KATNBL1, KCNC1, KCNC2, KCNH6, KCNIP1, KCNJ2, KCNJ3, KDELR2, KHDRBS3, KIAA0040, KIAA0930, KIAA1217, KIAA1549L, KIAA1671, KIF12, KIF19, KL, KLB, KLC3, KLF11, KLF4, KLHL23, KLHL41, KRAS, LAMB1, LAMB3, LAMC1, LAMC2, LAMP2, LAMTOR5, LARP4B, LASP1, LAT2, LBH, LCLAT1, LDB2, LEPROTL1, LGALSL, LIMA1, LIMCH1, LIMD2, LMAN2L, LMCD1, LMF2, LMNA, LMNB2, LMO4, LPCAT1, LPGAT1, LPP, LRATD1, LRCH2, LRIG3, LRPAP1, LRR1, LRRC24, LRRC27, LRRC40, LRRC59, LRRFIP1, LRRTM2, LSM6, LSM7, LSR, LUZP1, LY96, LYAR, LYPLA2, MAB21L4, MACC1, MACROD1, MACROH2A2, MAD1L1, MAFF, MAGI3, MAGOH, MAGOHB, MAMLD1, MANEA, MAOA, MAOB, MAP10, MAP3K20, MAP3K21, MAP4, MAP4K4, MAP7, MAP7D2, MAP7D3, MAPK11, MAPK12, MAPK8IP2, MAPRE1, MARCHF1, MARCHF8, MARCKSL1, MARVELD2, MBOAT2, MBOAT7, MCOLN3, MCU, MDK, MEAK7, MED15, MET, METTL27, MFSD2A, MGAT4B, MGLL, MGST1, MICAL1, MICOS10, MICU1, MIPEP, MISP, MLIP, MLLT11, MLLT3, MMAA, MMP15, MMP16, MOB1A, MOB1B, MOB3A, MOB3B, MOV10, MPC2, MPDU1, MPP3, MPZL1, MRPL14, MRPL28, MRPL47, MRPL58, MRPS5, MRTO4, MSANTD1, MSRB1, MTCH2, MTHFD1L, MTLN, MTM1, MTMR7, MUC13, MVK, MVP, MX1, MYADM, MYH10, MYH9, MYL6, MYL9, MYO10, MYO16, MYO1B, MYO5B, MYRF, NAA20, NAA25, NACC2, NAMPT, NAPG, NAPRT, NAT1, NBEAL2, NBL1, NCAM1, NCEH1, NDUFB9, NDUFS6, NDUFS7, NEDD9, NEFH, NEK11, NEK3, NELFCD, NELFE, NET1, NFIB, NFKB1, NFKB2, NFKBIA, NFKBIZ, NFU1, NIFK, NIP7, NLGN1, NLRC5, NME1, NME4, NMI, NOC4L, NOL11, NOL12, NOLC1, NOP14, NOP16, NOP2, NOP56, NOPCHAP1, NPAS4, NPC1, NPM3, NPNT, NPTN, NR0B2, NR1H3, NR2F2, NR4A1, NRAS, NRIP1, NRP1, NSMCE4A, NT5C, NT5C3A, NT5DC3, NUCB1, NUDC, NUDT4, NUTF2, NYAP2, OAZ3, OCLN, OCRL, ODF2L, ORMDL2, OSBPL10, OSBPL6, OTUB1, P4HA2, PACRG, PAFAH1B3, PAK1IP1, PAK2, PAK6, PALLD, PANX1, PAPPA2, PARP12, PARP14, PARP9, PBDC1, PCDH9, PCK2, PCSK2, PDCL3, PDE3B, PDE4D, PDE9A, PDGFRL, PDHA1, PDK3, PDK4, PDLIM1, PDLIM4, PDZD8, PDZK1, PEF1, PEG10, PES1, PFDN6, PFKFB3, PFKP, PFN1, PGAM5, PGAP6, PGK1, PGLS, PGR, PHF11, PHGDH, PHLDA1, PID1, PIGO, PIGT, PINX1, PISD, PKIA, PKM, PKN1, PKP3, PLAUR, PLBD2, PLCB1, PLCE1, PLD3, PLEKHA1, PLEKHA2, PLEKHF2, PLEKHG3, PLEKHG6, PLEKHJ1, PLGRKT, PLIN2, PLIN3, PLK2, PLOD3, PLP2, PLPPR5, PLS1, PLS3, PLSCR4, PLXDC2, PLXNA1, PMAIP1, PMM2, PNO1, POFUT2, POLE4, POPDC3, POU2AF3, POU6F2, PPAN, PPARD, PPIA, PPIC, PPIF, PPIL6, PPM1G, PPP1CA, PPP1R11, PPP1R15A, PPP1R3B, PPP2R1A, PPP2R1B, PPP2R2B, PPP2R3A, PPP2R5B, PPP3CA, PPP4C, PPP4R1, PPP4R4, PRELID1, PRELID2, PREP, PRKCE, PRKD1, PRKD2, PRLR, PRMT1, PRRG4, PRSS3, PSENEN, PSMA6, PSMB10, PSMB8, PSMB9, PSMC3IP, PSMC4, PSMD8, PSME1, PSME2, PTGER3, PTP4A1, PTP4A3, PTPN9, PTPRD, PTRH1, PTTG1IP, PUF60, PUM3, PUS1, PVR, PYCR1, PYCR3, PYGB, PYROXD2, QDPR, QNG1, QSOX2, RAB11A, RAB20, RAB25, RAB27A, RAB35, RAB3C, RAB3GAP2, RAB5C, RAB6B, RAB8A, RABL2B, RALGPS2, RAMP2, RAN, RAP1A, RAP1GAP, RAP2B, RASAL2, RASGRP3, RASSF1, RASSF7, RBM47, RBX1, RCAN2, RCC1, RCE1, RCN1, REEP3, RELB, RER1, REXO2, RFC2, RGS17, RGS19, RGS4, RGS7, RHBDF2, RHOA, RHOBTB1, RHOC, RHOG, RIIAD1, RMDN1, RNASEH2A, RND3, RNF144A, RNF150, RNF213, RNF217, RNF32, RNF5, RNF8, RNH1, RNPEPL1, ROCK2, RPAP3, RPRD1B, RPS6KA3, RPS6KA4, RPS6KB2, RRAS, RRAS2, RRP1, RRP15, RRP7A, RRP9, RRS1, RSAD2, RSU1, RTN1, RUVBL1, RUVBL2, S100A10, S100A11, S100A16, S100A2, S100A6, SACK1B, SACK1F, SACK1G, SACS, SAMD4A, SAMD5, SAMHD1, SAP30BP, SARNP, SAT1, SCAMP2, SCFD2, SCN3A, SCN3B, SCP2, SDCBP2, SEC14L1, SELENBP1, SELENOI, SEMA3E, SEPTIN6, SEPTIN9, SERINC2, SERPINA1, SERPINB1, SERPIND1, SERPINE2, SF3B3, SF3B4, SFR1, SH2B3, SH3BGRL3, SH3BP5, SH3GLB1, SH3KBP1, SH3RF1, SHISA5, SHKBP1, SIAE, SIGIRR, SKAP2, SLAIN1, SLC12A7, SLC12A8, SLC15A4, SLC16A7, SLC25A20, SLC25A22, SLC25A33, SLC25A43, SLC27A4, SLC2A6, SLC33A2, SLC35A2, SLC35A4, SLC35D1, SLC35D2, SLC35F3, SLC38A12, SLC38A4, SLC39A1, SLC39A4, SLC40A1, SLC41A2, SLC44A3, SLC44A4, SLC48A1, SLC4A2, SLC5A1, SLC5A6, SLC75A1, SLC7A11, SLC7A14, SLC7A2, SLX9, SMAD1, SMAD5, SMAP2, SMARCA1, SMC1A, SMC4, SMIM24, SMOC1, SMPD2, SMYD3, SNCA, SNRK, SNRNP40, SNRPB, SNRPD1, SNRPD3, SNRPG, SNTG1, SNX7, SOCS3, SOD2, SORBS1, SORD, SP4, SPA17, SPART, SPATA6L, SPATS2L, SPC25, SPHK1, SPINK1, SPINT1, SPOCK3, SQOR, SRSF12, SRSF4, SSBP2, SSX2IP, ST3GAL1, ST7, STAP2, STARD13, STARD3, STARD4, STAT1, STAT4, STAT5A, STAT6, STC2, STIP1, STK32A, STK39, STMN1, STOML1, STON2, STXBP2, STXBP6, SUMF2, SYDE2, SYTL2, TAF1B, TAGLN2, TAP1, TAPBP, TAPBPL, TAX1BP3, TBC1D9, TBCB, TCN2, TEAD4, TENT5A, TES, TEX30, TGFB1I1, TGFBR2, TGM2, THOC7, THOP1, THRB, TICAM1, TIMM10, TIMM50, TJP2, TLCD1, TLCD4, TLCD5, TLE3, TM4SF1, TM4SF4, TMBIM1, TMBIM6, TMEM102, TMEM106A, TMEM141, TMEM14A, TMEM154, TMEM163, TMEM164, TMEM176A, TMEM176B, TMEM260, TMEM50A, TMEM51, TMEM54, TMEM74B, TMEM86B, TMOD3, TMPRSS2, TMSB10, TMTC4, TMUB1, TNFAIP1, TNFRSF19, TNFSF10, TNIP2, TOX3, TP53BP2, TP53I11, TP53I13, TPD52L1, TPI1, TPM4, TRAF2, TRDMT1, TRIM14, TRIM21, TRIOBP, TRIP10, TRMT61A, TRNP1, TSEN54, TSLIG3C, TSPAN14, TSPAN15, TSPAN17, TSPAN33, TSPAN4, TSPAN6, TSPO, TTC13, TTC38, TTC39A, TTLL12, TTR, TUBB4B, TUBG1, TXN, TXNDC17, UBB, UBE2E3, UBE2L3, UBE2L6, UBE2V2, UBXN2A, UGDH, ULK4, UMPS, UNC93B1, UQCC2, USH1C, USP25, UTP3, UTP4, VAMP5, VAMP8, VARS1, VASP, VAV3, VEGFC, VGF, VIL1, VIM, VPS25, VPS29, VPS41, VRK3, VSNL1, VSTM2L, VWA1, VWA5A, WDR1, WDR20, WDR4, WDR59, WDR77, WEE1, WWC1, XKR4, XRCC5, YARS1, YBEY, YBX3, YDJC, YIF1A, YWHAZ, ZBTB47, ZC3H12A, ZDHHC12, ZDHHC14, ZFP36, ZFP36L1, ZFR2, ZMPSTE24, ZNF318, ZNF593, ZNF653, ZNF703, ZNF710, ZNRF1, ZPR1, ZWILCH, ZYX

Column: mmc3.xlsx-alpha_pig_mouse_markers-Supplementary_Table_2B_Enriched_marker_genes_in_pig_and_mouse_alpha_cells
Caption: Supplementary_Table_3Enriched marker genes of endocrine cell types and their conservation
Genes (1085): A1CF, AAMP, ABCA5, ABCC1, ABCD3, ABHD2, ABLIM1, ABLIM3, ABRACL, ACAA2, ACADVL, ACO1, ACOT7, ACSF3, ACSL5, ACTA1, ACTB, ACTG1, ACVR1, ACVR1C, ADAMTS5, ADD1, ADGRA3, ADGRB3, ADGRD1, ADGRG1, ADORA2A, ADSS1, AEN, AFMID, AGFG1, AGFG2, AGRN, AGT, AK1, AKAP19, AKAP7, AKIRIN2, AKR7A2, AKT1, ALCAM, ALDH18A1, ALDH3A2, ALDOB, ALYREF, AMPD3, ANKH, ANKRD2, ANKRD27, ANKRD29, ANXA11, ANXA5, AP1M1, APAF1, APOA1, APOC3, APOO, ARHGAP1, ARHGAP24, ARHGEF19, ARHGEF3, ARHGEF38, ARL2, ARL4D, ARMC9, ARMCX4, ARMH4, ARPC2, ARRDC3, ARRDC4, ASB1, ATF3, ATG7, ATOX1, ATP11A, ATP2A3, ATP2B1, ATP5IF1, ATP5MC1, ATP5MJ, ATP5MK, ATP8B1, B3GAT2, B4GALT4, BAALC, BACE1, BAIAP2L2, BAK1, BCAM, BCL11A, BCL3, BDH2, BEX3, BEX4, BLTP2, BLTP3A, BMPR1A, BMS1, BPGM, BSG, BSPRY, BTBD17, BTBD3, BTBD6, BTG2, C12orf75, C14orf132, C19orf33, C1GALT1, C1QTNF1, C1QTNF2, C1QTNF6, C1orf116, C1orf198, C1orf21, C2CD4B, C2CD4D, C2orf72, CA2, CACNA1A, CACNA2D2, CADM3, CADM4, CALM3, CALR, CAMK1, CAMK2B, CAMKK2, CAMSAP1, CARMIL1, CASR, CBX4, CBX6, CCDC198, CCDC3, CCDC68, CCM2, CCN2, CCND3, CCT7, CD200, CD276, CD40, CD46, CD47, CD68, CD82, CD99L2, CDA, CDCP1, CDH1, CDH17, CDHR2, CDK18, CDK2AP1, CDK6, CDKN2C, CEMIP, CERCAM, CERS6, CFAP299, CFI, CHCHD7, CHD2, CHID1, CHKA, CHPF, CHPF2, CHST8, CIDEB, CIMAP1B, CIT, CKB, CLDN10, CLDN11, CLDN4, CLIP3, CLN6, CLPTM1L, CLSTN3, CNDP2, CNPY2, CNRIP1, COL16A1, COL22A1, COL8A1, COLGALT1, COPS4, COQ2, COQ8A, COQ9, COX17, COX7A2, CP, CPLANE1, CPLANE2, CPNE4, CPPED1, CPQ, CPSF1, CPT1A, CPT2, CPXM2, CRACR2B, CRAT, CRYBA2, CST6, CTBS, CTHRC1, CTSA, CTSC, CTSH, CTSZ, CUX1, CXCL12, CYB5R5, CYBA, CYP27A1, CYP4V2, CYRIA, CYRIB, CYTH3, DBN1, DCAKD, DDOST, DEAF1, DES, DEUP1, DGKQ, DGKZ, DHRS4L2, DHX30, DHX40, DHX9, DISP3, DKKL1, DLG4, DLGAP3, DMTN, DNAJC10, DNAJC22, DNAJC25, DNAJC5, DNASE1L1, DNPEP, DNPH1, DOT1L, DPM3, DPP4, DPP7, DRC10, DUSP22, DUSP5, DUSP6, DYNLL1, DYNLT1, DZIP3, E2F6, ECHDC2, EDARADD, EFHC1, EFHD2, EFNA1, EFNB1, EFR3B, EFS, EGFL7, EGR1, EGR2, EGR4, EHD1, EIF3B, EIF3L, EIF4E3, EIF4G1, ELF3, ELL2, ELOVL2, ELOVL5, ELOVL6, EMC10, EMILIN1, EML1, ENO2, ENPEP, ENPP1, ENTPD7, EPB41L1, EPDR1, EPHX1, EPN2, EPS15L1, EPS8, EPS8L2, EPS8L3, ERBB3, ERI3, ERP29, ESRRA, ETNK2, ETS2, ETV1, EVI5, EXOC2, EXOC6, EXTL2, FAAH, FADS2, FAM107B, FAM110A, FAM114A1, FAM162B, FAM169A, FAM171A1, FAM184B, FAM199X, FAM20A, FAM219B, FAM234A, FAM81A, FASTK, FBXO16, FCGRT, FDXR, FEM1C, FGFR1, FGFR4, FHAD1, FHIP1B, FHIP2A, FHOD3, FILIP1, FITM2, FKBP11, FKBP9, FLOT1, FNBP1L, FNDC3B, FOCAD, FOXA3, FOXP1, FRA10AC1, FRMD4B, FRZB, FTSJ3, FURIN, FXYD3, FXYD5, GABRB3, GAL3ST1, GALE, GALNS, GALNT14, GALNT2, GALNT3, GALNT6, GALNT9, GAST, GATA6, GBP2, GCG, GCH1, GCLC, GCN1, GEM, GFRA1, GHR, GLS, GLUD1, GLUL, GM2A, GMDS, GMPR, GNA14, GNAI1, GNAZ, GNB5, GNG12, GNG2, GNG4, GNG7, GOPC, GPATCH4, GPBAR1, GPC4, GPC6, GPD1L, GPM6A, GPR137B, GPR155, GPR160, GPR63, GPSM1, GRAMD4, GRIA3, GRIP1, GRK2, GRM4, GRN, GRTP1, GSN, GSPT2, GSTM3, GSTM4, GTF3C1, GUCA2A, GUCA2B, GUSB, GXYLT1, GYPC, H4C11, HAAO, HABP4, HADHA, HAP1, HAPLN4, HCFC1R1, HCN2, HDHD3, HDIP1, HEBP1, HEBP2, HEG1, HES1, HES6, HIP1R, HIPK1, HK1, HMGB3, HNF4A, HOMER2, HOMEZ, HPN, HPSE, HS2ST1, HS6ST1, HSBP1, HSDL2, HSPA8, ICMT, IDH2, IDUA, IFIH1, IFT122, IGF2R, IGFBP2, IGFBP5, IGFBP7, IGFBPL1, IGSF23, IL18BP, IL1RAP, IL27RA, ILDR1, ILK, IMPDH1, ING2, ING3, INPP4B, INSIG1, IQANK1, IRF1, IRX2, ITGB5, ITGB8, ITPRID2, ITPRIPL2, JAG1, JPT1, KAT2A, KBTBD8, KCNIP1, KCNJ3, KCNJ6, KCNK12, KCNQ2, KCTD2, KDELR1, KDELR3, KDM4C, KIAA0319L, KIAA1217, KIF19, KIF3C, KLB, KLF10, KLF11, KLHL18, KPNA2, KPNB1, KRT18, LACTB, LAP3, LARGE1, LASP1, LCORL, LCP1, LDHD, LDLRAD4, LEAP2, LFNG, LGALS3, LGALS3BP, LGALS8, LGALS9, LGI3, LGMN, LHFPL1, LHFPL2, LIMD1, LIN54, LLGL1, LMF2, LMNA, LMO4, LMO7, LPAR1, LPAR6, LPCAT1, LPCAT3, LPGAT1, LPIN2, LRATD2, LRBA, LRP3, LRRC39, LRRC8A, LRRFIP1, LSAMP, LTBP3, LY6H, LY96, LYN, LYPLA2, LYRM2, MAB21L4, MACC1, MACIR, MAF, MAGED1, MAMLD1, MAN1A1, MAN2A1, MAOB, MAP2K3, MAP3K11, MAP4K3, MAP4K4, MAPK3, MAPK4, MAPKBP1, MARCHF6, MARK4, MAST3, MAT2A, MB21D2, MBOAT2, MBTPS1, MCF2L, MCM7, MCU, MDK, ME1, ME3, MED10, MED17, MED23, MED24, MEIS1, MEST, MFGE8, MGAM, MGAT3, MGAT4B, MGAT5, MGMT, MGST1, MGST2, MGST3, MICU1, MIF4GD, MKRN2OS, MLLT11, MLXIP, MMP3, MOGS, MOV10, MRAP2, MREG, MROH1, MRPS6, MRTFA, MT-ND5, MT3, MTM1, MTMR1, MTMR7, MTURN, MTUS1, MYL6B, MYO1B, MYO1D, MZT2B, N4BP2L1, NAA25, NAB2, NADK, NAGS, NAMPT, NAV2, NBAS, NBEAL2, NBR1, NCDN, NCK2, NCOA7, NDUFAF4, NDUFS2, NECTIN1, NEDD4L, NEFM, NELL2, NENF, NEURL1, NEURL4, NFE2L3, NHEJ1, NIBAN2, NICOL1, NISCH, NME1, NMI, NNT, NOCT, NOL9, NOMO2, NPDC1, NPM2, NPM3, NPY, NQO1, NR4A1, NR4A2, NRAS, NRP2, NSD2, NT5DC2, NTN4, NUAK1, NUCB1, NUCB2, NUP37, NUPR1, NUS1, NXN, NXPE2, NYAP1, NYNRIN, OAT, OCIAD2, ODAD2, ODC1, OGDH, OGFRL1, ORAI2, OSTF1, OXLD1, OXTR, P2RX7, P3H4, P4HA2, PACC1, PACS2, PACSIN1, PAIP2B, PAK3, PAK6, PAPPA2, PAQR7, PARM1, PARP12, PAXX, PBX1, PCCA, PCDH9, PCGF3, PCSK2, PDE1C, PDE3B, PDE4B, PDE4D, PDE5A, PDE8A, PDGFA, PDK4, PDZRN3, PEPD, PFDN4, PFKFB3, PFKL, PGAM2, PGAP1, PHC1, PHLDB3, PIAS1, PID1, PIERCE1, PIGK, PIK3AP1, PIK3C3, PIK3R1, PINK1, PIP5K1C, PIR, PITPNM2, PKIA, PKM, PKNOX2, PLEKHA5, PLEKHG5, PLEKHM2, PLOD1, PLOD2, PLOD3, PLPPR4, PLS3, PLXNA2, PODXL2, POLR2L, POU6F2, PPARGC1A, PPM1H, PPP1R14B, PPP1R3B, PPY, PRDX4, PRKAR2B, PRKCSH, PRKG1, PROC, PRODH2, PROS1, PROX1, PRPS1, PRPS2, PRR16, PRR7, PRSS23, PRSS35, PSD, PSMB10, PSMB2, PSMB9, PTAR1, PTP4A3, PTPRA, PTPRM, PTPRN2, PVR, PYCR1, PYGB, PYY, QKI, RAB11A, RAB26, RAB31, RAB3C, RAB4A, RAB9B, RABAC1, RABGAP1L, RAMAC, RAMP2, RAMP3, RAP1GAP2, RAPGEFL1, RARRES1, RARS1, RARS2, RASA4B, RBM15, RBMX2, RCAN2, RCL1, RCN3, REEP2, RELL1, RESP18, REV1, REV3L, REXO4, RFESD, RFNG, RFX4, RFX6, RGS19, RGS4, RGS5, RHOBTB1, RHOBTB3, RHOC, RIN2, RIPK3, RIPK4, RIPPLY2, RNASEL, RNASET2, RNF128, RNF157, RNF19B, RNF208, RNPEP, RNPEPL1, RORA, RORB, RPIA, RPL22L1, RPL23, RPP40, RPS6KA3, RRP8, SALL2, SANBR, SCAMP1, SCAP, SCARB1, SCG3, SCGN, SCMH1, SCN1B, SCN3A, SCN7A, SCN9A, SDC2, SDC4, SDF4, SDHC, SDR42E1, SEC22C, SELENOP, SEMA3E, SEMA4F, SEMA6D, SEPSECS, SEPTIN9, SERHL2, SERP2, SERPINA1, SERPINB9, SERPIND1, SERPINF2, SESN1, SESN2, SFXN1, SFXN2, SGCB, SGTB, SH3BGRL, SH3BP2, SH3BP4, SH3GL2, SHISA2, SHISA4, SIDT2, SIK1, SKAP1, SKAP2, SKIC2, SKIL, SLC12A2, SLC12A7, SLC15A3, SLC15A4, SLC16A10, SLC18A2, SLC22A23, SLC23A2, SLC25A15, SLC25A20, SLC25A30, SLC25A33, SLC29A1, SLC30A1, SLC35D2, SLC35F1, SLC35F3, SLC35G1, SLC37A1, SLC38A11, SLC38A5, SLC39A13, SLC39A14, SLC39A7, SLC3A2, SLC40A1, SLC41A1, SLC43A2, SLC49A3, SLC4A7, SLC66A2, SLC7A14, SLC7A2, SLC7A8, SLC9A7, SLX9, SMAD1, SMAD3, SMARCD3, SMC2, SMC4, SMIM1, SMIM13, SMOC2, SMOX, SMURF1, SMYD2, SNAP91, SNCB, SNCG, SNRNP48, SNRPN, SNX10, SNX29, SOCS3, SORD, SOX4, SOX6, SPARC, SPINK1, SPNS2, SPOCK2, SPON2, SPRYD3, SRXN1, SS18L2, SSX2IP, ST14, ST3GAL2, ST6GALNAC2, STAT1, STK25, STK4, STMN1, STRIP2, SUB1, SUV39H2, SYNE3, SYNGR1, SYT5, SYTL1, TAGLN3, TAPBPL, TBC1D1, TBC1D8B, TBC1D9, TCAF1, TCN2, TCOF1, TENT4A, TENT5A, TF, TGFA, TGFB1, THOC5, THSD4, THUMPD3, TIMM10B, TIMM13, TIMP1, TIMP2, TLCD4, TM4SF4, TM4SF5, TM6SF1, TMED3, TMED6, TMED8, TMEM109, TMEM117, TMEM131, TMEM163, TMEM164, TMEM179, TMEM196, TMEM47, TMEM51, TMEM54, TMEM59, TMEM59L, TMEM63B, TMEM9, TMEM98, TMIE, TMLHE, TMOD2, TMPRSS2, TMSB10, TMSB4X, TMTC4, TNC, TNFRSF12A, TNFRSF21, TNFSF10, TNR, TP53BP2, TP53INP1, TPCN1, TRIB2, TRIM2, TRIM59, TRMT10A, TRNP1, TSLIG3A, TSPAN12, TSPAN14, TSPAN15, TSPAN2, TSPAN3, TSPAN4, TSPO, TSPYL5, TTC13, TTC21B, TTLL1, TTLL12, TTR, TTYH3, TUBB, TUBB2B, TXNDC12, TXNDC5, UBA1, UBAC1, UBALD2, UBASH3B, UBE2O, UCHL1, UCK2, UGT8, UNC119B, UNC13A, UNC45A, UNC5CL, UPK3A, UPP1, VARS1, VASP, VAT1, VDR, VOPP1, VPS37B, VPS41, VSTM2L, VWA5A, VWA5B2, WDR1, WDR6, WDR81, WLS, WNK2, WRNIP1, WSCD1, XAF1, YBEY, YEATS2, YIPF3, YPEL2, ZBTB16, ZC3H7B, ZC3HC1, ZCCHC12, ZDHHC14, ZFPM1, ZMAT5, ZMIZ2, ZNF219, ZNF280C, ZNF318, ZNF354C, ZNF398, ZNF532, ZNF575, ZNF710, ZNRF1, ZNRF3

Column: mmc3.xlsx-alpha_pig_mouse_markers-Unnamed_1
Caption: Supplementary_Table_3Enriched marker genes of endocrine cell types and their conservation
Genes (738): A1CF, AARD, ACAT1, ACE2, ACTG1, ADAMTS18, ADH5, ADISSP, ADK, AGK, AGPAT4, AGT, ALCAM, ALDH6A1, ALDOC, ALS2, AMER1, AMOTL1, ANP32A, ANXA6, AP4M1, APLP1, APLP2, APOD, APOLD1, APP, ARB2A, ARG1, ARHGAP29, ARHGAP6, ARHGEF9, ARL4C, ARL4D, ARNT2, ARPC4, ARRDC4, ASAP2, ASB4, ASXL1, ATF3, ATP5F1C, ATR, ATXN7L1, BASP1, BBX, BCAM, BCL11A, BEND5, BEND7, BLOC1S2, BLOC1S4, BSG, BST2, BTF3, BTG3, C14orf132, C1orf21, C1orf35, C1orf53, C8orf88, CA8, CADM1, CALB1, CALD1, CALM2, CAMK2D, CAPN15, CAPN2, CAPSL, CARD19, CARMIL1, CAV2, CBLC, CCDC184, CCDC39, CCDC86, CCL27, CCT2, CCT3, CCT4, CD151, CD59, CD81, CD83, CD9, CDC42EP3, CDKN1C, CDKN2C, CDO1, CDYL2, CEP41, CEP68, CFAP263, CFI, CFL2, CIMIP2C, CIT, CLDN11, CLDN4, CLDN6, CLTRN, CMTM7, CMTM8, CNPY4, CNRIP1, COBL, COL1A2, COL27A1, COMMD4, COTL1, COX7C, CPNE8, CPQ, CRCP, CREB5, CRIP2, CRYBA2, CRYM, CSRP1, CSRP2, CST3, CTSB, CTSZ, CTXN2, CYSTM1, DBN1, DCAF17, DCAF4L2, DCLK2, DDX39A, DEK, DMD, DNAAF2, DNAJC12, DNPEP, DNPH1, DOCK11, DPP10, DRC1, DSTN, DTD1, DUSP10, DUSP16, DUSP26, DUSP8, DYNC1I1, DYNC2LI1, DYNLRB2, DYNLT1, DYNLT2B, EDN3, EEF1A1, EEF1A2, EEF1B2, EEF1G, EFHD2, EFNA1, EFNB1, EGR4, EHF, EIF1B, EIF2A, EIF3E, EIF3F, EIF3H, EIF3K, EIF4A1, EIF4B, EIF4H, ELAPOR1, EML2, EPB41L2, EPCAM, EPHX4, ERG28, ETFRF1, ETV1, EXOSC2, EXOSC8, F3, FAAP100, FAM107B, FAM3C, FAM81A, FANCL, FBP1, FBXW4, FBXW9, FCHSD2, FFAR4, FGFR1, FLT3LG, FLVCR1, GABPB1, GADD45A, GADD45B, GALNS, GALNT13, GAR1, GAS6, GATA6, GC, GCG, GCN1, GFRA1, GIPC2, GLO1, GLS, GLUD1, GM2A, GMPR2, GNAI1, GNAS, GNB2, GNB4, GNG2, GPC4, GPLD1, GPN3, GPR119, GPR137B, GPRASP3, GPRC5B, GPX3, GRB10, GRIA3, GSPT2, GSS, GSTZ1, GTF2H4, GTPBP6, GUCA1A, H1-4, H3-3A, H3-5, HAPLN1, HEBP1, HHATL, HIGD1A, HINT1, HK1, HMGB2, HMGB3, HMGN1, HMGN2, HMGN5, HNRNPA1, HSBP1L1, HSD17B10, HSD17B4, HSPB8, HYCC1, ID1, ID3, IER5, IFIH1, IFITM2, IFNGR2, IFRD1, IGF2BP3, IGFBP4, IGFBP7, IGSF21, IKBIP, IL18, IPPK, IQCB1, IRAK2, IRX2, ISYNA1, ITFG2, ITM2B, ITM2C, ITPR1, ITSN2, JOSD2, JPT1, KATNB1, KCNJ3, KDELR3, KHDRBS1, KIAA1671, KIN, KLB, KLC3, KLC4, KLF10, KLF16, KLF4, KLHDC8B, KLHL13, KPNA4, KPTN, LAP3, LDHD, LDLRAP1, LEMD3, LEO1, LETMD1, LGALS3BP, LGMN, LMBR1L, LMO4, LONRF2, LPIN2, LRATD1, LRP1, LRPPRC, LSM3, LSR, LTA4H, LTBP3, MAFB, MAFF, MAGOHB, MAML2, MAMLD1, MAN1C1, MAOA, MAP10, MAP1LC3A, MAP2K1, MAP2K5, MAP3K15, MARCKSL1, MBNL2, MCTP2, MCUB, MDK, MED19, MED28, MED9, METTL16, METTL27, MFAP2, MFHAS1, MGAT4B, MGAT5, MGMT, MGST3, MID1, MID1IP1, MISP, MLF1, MOB3A, MPP2, MPPED2, MPST, MPV17L, MRPS27, MSANTD1, MSH2, MSH3, MSI1, MYH10, MYO1B, MYO1E, NAB2, NACA, NAPEPLD, NBEAL2, NCAM1, NCS1, NDN, NDUFA6, NEFM, NELFCD, NHP2, NHSL1, NICOL1, NIT2, NME5, NOSTRIN, NPC2, NPM1, NPR2, NPTX1, NRIP1, NT5DC2, NTPCR, NUBP2, NUCB1, NUDT11, NUDT13, NUDT21, NYAP1, NYNRIN, OAT, OAZ2, OCRL, ODF2L, OGFR, OLFM1, ONECUT2, OPHN1, OSTF1, OXTR, P3H4, PAFAH1B3, PAK3, PAK5, PAK6, PAM, PAPPA2, PBLD, PBX1, PBXIP1, PCBP4, PCP4L1, PCSK1N, PCSK2, PCYOX1L, PDE4D, PDGFRL, PDK4, PGRMC1, PHB2, PIK3C2G, PIK3IP1, PIM2, PITPNM2, PKN1, PLA1A, PLA2G12A, PLA2G1B, PLAAT3, PLD3, PLEKHB1, PLEKHO1, PLIN3, PLK2, PLS3, PNPLA2, POU6F2, PPDPF, PPFIBP1, PPP2R2A, PPP2R2B, PPP4R4, PPT2, PPY, PRDX2, PRDX4, PRELID3B, PRKRA, PRMT1, PROC, PROSER1, PROX1, PRR7, PRXL2A, PSMB10, PSME1, PSPC1, PTK2B, PTOV1, PTPRD, PTPRK, PWWP3B, PYY, RAB13, RAB27B, RAB3C, RABEP2, RACK1, RAD18, RAD52, RAI2, RALY, RAP1GAP, RASGRF2, RBBP7, RBM11, RBMS3, RBMX2, RBP4, RCCD1, RCN1, RCN3, REEP2, REL, RELB, RELL2, REM2, RESP18, RFX7, RGCC, RGS17, RHOC, RHOU, RIIAD1, RIMS2, RNASEH2C, RND3, RNF130, RNF32, RPA3, RPF2, RPL10A, RPL11, RPL13, RPL14, RPL15, RPL18, RPL18A, RPL19, RPL21, RPL22, RPL22L1, RPL23, RPL23A, RPL24, RPL26, RPL27, RPL27A, RPL28, RPL3, RPL30, RPL31, RPL32, RPL34, RPL35, RPL35A, RPL36AL, RPL37, RPL37A, RPL4, RPL5, RPL6, RPL7, RPL7A, RPL8, RPL9, RPLP0, RPLP1, RPLP2, RPS10-NUDT3, RPS12, RPS13, RPS14, RPS15, RPS15A, RPS16, RPS17, RPS18, RPS19, RPS2, RPS20, RPS21, RPS23, RPS24, RPS25, RPS26, RPS27A, RPS29, RPS3, RPS3A, RPS4X, RPS5, RPS6KL1, RPS7, RPS9, RPSA, RRAGB, RRAGC, RRS1, RSPH1, RTKN, RTN1, RWDD2A, RXRA, S100A11, SARNP, SASH1, SCG5, SCIN, SDC2, SDK1, SELENOI, SEMA3E, SEMA4A, SEMA4F, SEPTIN10, SERINC5, SERPIND1, SERPINE2, SERPING1, SERPINH1, SERTAD1, SESN1, SFRP5, SGCE, SH3BGR, SH3BGRL3, SH3BP4, SIM1, SINHCAF, SKIL, SLC16A11, SLC25A20, SLC25A33, SLC25A5, SLC38A5, SLC39A11, SLC39A14, SLC41A2, SLC7A2, SLC7A8, SMARCA1, SMC4, SMIM24, SMOX, SMYD5, SNRPC, SNRPD1, SNRPD3, SNRPE, SNRPF, SNU13, SNX18, SNX21, SNX24, SORCS2, SPATS2, SPINT2, SPON2, SPP1, SPSB1, SRSF4, SSH3, SSTR2, ST3GAL6, ST6GALNAC5, ST8SIA3, STARD5, STIP1, STX16, STX1A, SUPT20H, SUPT3H, SYT11, SYT16, SYTL5, TAX1BP3, TBC1D22A, TBCA, TCP1, TDO2, TDP1, TENM4, TESC, TET1, TFE3, TGFB2, THBS3, THRA, THUMPD1, THYN1, TIMP2, TIPARP, TLE1, TLNRD1, TMBIM1, TMED1, TMEM130, TMEM59L, TMEM86A, TMEM8B, TMSB10, TMSB4X, TNFRSF12A, TOMM7, TOP2B, TOX, TP53, TP53RK, TPM1, TPPP3, TPST1, TPT1, TRAF4, TRIM2, TRIM56, TRIOBP, TRIQK, TRMT1, TSC22D4, TSEN15, TSPAN12, TSPAN7, TST, TTR, TUBA1A, TUBB, TUBB2B, TUBB6, UBE2L6, UBQLN2, UCHL1, UCK1, UGDH, UGT8, UPK3A, UPP1, UQCRFS1, USP11, UTP3, VASP, VAT1L, VGF, VGLL4, VPS37B, VPS37D, VSIG10, WDR55, WDR83, WDR89, WDR91, WEE1, WNK2, WNK3, WRAP53, WSB1, WWC1, ZBTB10, ZCCHC12, ZDBF2, ZFAND5, ZFP1, ZNF326, ZNF395, ZNF618, ZNG1E, ZNRF1, ZRANB3, ZSWIM4, ZWINT, ZYX
